Gene lists read by software from the paper's tables and supplementary files (Rummagene). Names were converted to human gene symbols, whatever the organism studied; row order is not kept.

Genes (8): ACTA2, ACTB, ATF4, COL1A1, FN1, GAPDH, TRIB3, VIM
Column: ijms-23-15705.pdf-3-Gene

Paper: PMC9778945
